Paper: PMC10687874
Gene lists read by software from the paper's tables and supplementary files (Rummagene). Names were converted to human gene symbols, whatever the organism studied; row order is not kept.

Column: enu-eN-NWR-0100-23-s07.xls-A-Unnamed_1
Genes (1312): NAPRT, VPS4B, GLYCTK, SEMA6C, YDJC, WIPI2, ISCA2, WDR44, LRFN4, ANP32E, KLHL9, DNTTIP2, NLRX1, HDDC2, DNAH6, RAB33A, GPR39, GFY, WAPL, RPF2, BTBD17, RWDD4, SBDS, OPRD1, PXMP2, HMGB1, EMID1, ACTR6, LRRC75B, EFHD1, ADI1, COQ10B, GGCT, RTN4R, UBC, METRN, SEZ6L, ABHD8, HR, PRPF38B, IAH1, CDC14A, SHF, RPL13, DSEL, SERPINI1, FRMPD2, NR2F6, GALNT9, SVOP, CIMAP1C, RAI1, UPF3A, RPL23, PCMTD1, NOVA2, SLC7A14, NHS, ENY2, CNBP, NAT1, BAIAP3, XRCC3, ERGIC2, TCEAL9, PHF1, ISLR2, RRS1, RHOF, CASP1, SIN3B, SLC39A9, KPNA3, CASKIN2, PLK4, SMCR8, CCDC158, TNKS2, LRP3, NDUFC1, POFUT1, UBTD1, PIAS4, SARNP, PEX11A, KCNS1, TMEM121, CACNG8, LMAN2L, TMEM33, UPF3B, CLSTN3, SSBP1, APBA2, STK26, WNT7B, TAF6L, POGLUT3, LSP1, GRIK3, SLC75A1, RAB30, HAUS3, ARFGEF1, AAR2, ENDOG, IRS4, HSPBP1, FOXJ1, SLC25A46, NFKBIZ, NAP1L1, UBE2W, COQ8A, SLC35E4, PANK4, DDO, NHLRC1, TTBK1, TRNP1, CHRM5, CASP9, GNPNAT1, SEZ6L2, SS18L1, EXOSC5, ATP1B3, DDR1, SMC4, SURF4, ZFP36L2, WIPF2, FUNDC1, ELL2, S1PR5, G2E3, BORCS8, BHLHE41, TMEM212, SKA2, PTOV1, SNX15, F3, HMGCS1, PAM16, VPS37D, TOGARAM2, DLK1, TIMM17B, USP20, ADRA2C, BOP1, TMEM115, CREG2, COL23A1, ATPSCKMT, UNC5B, RPS14, INPP5B, PPP3CA, OGDHL, ADGRB2, NAPA, TSLP, PLEKHJ1, RAB2A, PLEKHA7, MARCKSL1, SYNDIG1, NPTX2, FRMPD3, CRLS1, NPHP4, SLCO1A2, CHORDC1, MSX2, RNF138, WNT9A, METTL27, TNNC2, MIER3, MPG, PTPRC, SLIT1, URGCP, KLHL21, PDCD2L, VOPP1, NDUFS5, FBXO31, KRT1, MYBPH, FZD9, KLHDC4, ANAPC13, SLC41A3, RSAD1, PGLS, MN1, EGR4, TBC1D12, PGM2L1, PTBP2, GATA2, NR2C1, FAM76B, CPOX, RNASE4, WDR81, GADD45A, LPAR4, TMEM255A, TREX1, RAB4B, FRA10AC1, CAMK2N2, LRRC74B, HPS6, CDC26, NUP210, ATG9A, GTPBP3, MLF1, PNPLA1, UQCC2, THOC6, NELL1, CABYR, RNF126, SYNGR1, PRR7, TUBA1C, ZWILCH, PRRG1, PIK3C2B, NUDT16L1, HOPX, RABAC1, CAPN15, ADGRL1, MAP2K7, NAALADL2, RPP30, CHPF, SPPL2A, CFAP119, PEX7, FLI1, MVK, UCK1, CBARP, TST, AMN1, RBM17, THAP2, FEZ2, ROMO1, SLC25A22, SCARA3, TXNDC15, TMTC3, TEPSIN, UBE2D1, VSTM2L, DUSP23, TBL3, TNFAIP8, SHANK2, RASL10B, ABCG2, ALKBH4, ZFAND6, ACADM, LRCH2, CCDC120, TSEN54, P2RX4, PRDM8, NPM1, ARHGEF10L, PDXP, ZMAT2, DUSP4, ADGRL4, CACNA1G, PREX1, SH3BGR, TDRD3, DRC12, PDXK, ZNRF3, TP53I13, NKAIN3, PCSK2, GRINA, SBK1, TLR7, CFAP126, SLBP, CRB2, SEMA4D, TTR, MTG2, VWA5B1, PSMG3, PON2, UQCR11, YWHAE, ABHD2, SARM1, PKD1, NEURL4, DEK, TRPT1, HSPE1, IFI44, GAL3ST1, EBF1, FAR1, GBP1, LANCL3, TEP1, ETNK2, SDR39U1, LUC7L3, RAP2C, CACUL1, KCNG2, C1GALT1, MAP2K2, PSTPIP1, LRATD1, NEUROD2, CFDP1, PTPRF, NAA30, KLHL22, SMC6, BACE1, TMEM263, MTCL2, FREM3, LRRC14, TMEM59, CNKSR1, NDUFAF5, BTF3L4, GDF1, FAM133B, NFU1, RAB18, BAZ1A, NXT2, TMED2, PGAP4, DNAJB9, TMEM41B, TMOD3, TEN1, ALDH16A1, CD55, DUSP5, HIGD2A, GK, ARFIP1, EIF4E, STAT1, TSN, PHYHIP, SKP1, RB1CC1, PTBP3, BZW1, DNPH1, APC2, CRLF2, UBE2B, MPV17L2, YIPF4, CALCRL, TMA16, EDF1, SET, ACSL3, GAL3ST3, P2RX6, CIMAP1B, PTGES3, BCAP29, USP40, FXYD6, SLC12A5, ZBED5, GRIK5, AP1S3, FOXK1, ABRACL, DNAH9, BRSK2, MED21, KCNE5, MYOM1, LMOD1, RPS2, UGP2, STXBP6, GPR68, PPIF, PSIP1, CAMKK2, TMEM202, ORC4, RPL18, GULP1, BORCS6, PPP2R1A, KCNH3, ADAM11, IL12A, DNAH5, MTDH, ROCK1, TAGLN3, MED7, UBE3A, RAP1A, SLX4IP, SLC4A3, DCAF12, NEURL2, KCP, RORA, TSPAN12, PHF20L1, PCSK1N, RAB27A, MEF2C, TAF9B, RSU1, SMC5, PEG10, GPSM1, FAHD1, EDN1, DNAJC19, RHBDL1, ADRB1, CRBN, PORCN, BBS5, FAM171A2, RHBDD2, TRMT44, TM7SF2, SSB, MSI2, NAGPA, CD47, IFNLR1, RFNG, HID1, BBC3, TMEM38B, LMAN2, C2CD4C, DCK, BLOC1S3, RASA4, OSTC, GPR173, RAP1GAP, CPNE8, CNOT7, SLC46A1, ST6GALNAC3, CLCN2, HDHD3, PPP4R2, FEM1A, BHLHE22, MAN2B1, PCNX3, GSG1L, HPGD, FAM114A1, TMEM132A, TNFSF12, RPAP1, GNA11, CCDC187, IRF2BPL, FBLL1, YES1, KCNK12, SLC5A3, FUS, THOP1, HMMR, ATP5MK, RAD17, IL17D, UCN3, SLC39A3, ARHGEF19, PEX5L, TP73, FOCAD, DCUN1D5, BCL2A1, ITM2A, ARFGAP2, SLC37A2, REXO2, COX6B2, ARPP19, GUCD1, KLHL4, WNT10A, UNC13C, AR, TMEM158, MFN2, NWD1, SERINC1, AKIRIN2, IFT57, KCNG3, YY2, CPSF6, TBC1D16, IRF2, CYB561, COX5A, FBXW5, ERI3, TNFSF15, PTGER3, RIMS3, CYC1, PPP1R2, MRPL41, PPIG, FRS3, MARCKS, CAV2, DZANK1, STEAP2, SLFN5, HAUS6, DPP3, MLLT1, MTFP1, TEX9, IGF1, IDNK, ID1, CHADL, VPS9D1, AP2B1, PPARGC1B, MINDY3, MLYCD, CYP51A1, TMEM151B, EMCN, VGF, PEX6, NUP188, AGBL3, TMEM44, ATG4D, CNDP1, MST1R, PLEKHB1, GGT7, GMFG, CELF6, KCNA3, GPR37L1, CASP8, LYPLA2, HMGN3, SRP19, ELOC, FCSK, CUL3, TRMT10C, LURAP1, DISP3, SLC16A11, YAP1, ACAN, TMEM9, WDR6, PGBD1, FZD10, MROH1, LAPTM4A, FGF22, SLC2A6, OTOF, UQCRB, FCGBP, SLC29A2, B3GNT2, RBM12, AP3S1, TOPORS, STT3A, SAT1, DACH2, SNRPF, SLX9, TCEAL7, SRSF1, CEP95, VPS29, GAREM1, ITGAV, FBXO30, BRAT1, SCAMP4, TVP23A, TMEM238, DPH1, IGIP, DOP1B, NSMCE1, KBTBD2, NOG, CLCN5, CNTD1, PRRT3, SEC61A2, MED16, CACNA1H, SMPD1, KRABD3, ASPHD2, SPPL2B, RPUSD2, MAGED1, SLFN12, FAM110A, SNRPB2, PKIA, ST3GAL6, RRP15, POLR2A, AP1S2, STON2, PTER, DNAJC2, ALKBH7, IDI1, SPOPL, WNT4, TMEM198, IGSF9B, MIER1, OTUB2, SIRT1, APBB1, HRC, SBF1, AGT, RBMS1, GDI2, EBAG9, POLRMT, NOTCH3, PDSS2, CYSTM1, SUB1, PTN, HECTD4, ABTB2, DEF8, CDK5R1, S100A10, GPRIN2, NDUFAF4, NEXN, POLL, RPA3, CMIP, HOMER1, HES5, ESR2, PDCD10, NPAS3, SLC25A13, NUDT12, TMEM68, TMEM177, INTS1, MPHOSPH10, ARL4A, HTATSF1, MIX23, RPE, WFS1, PSMB4, TENM2, COL25A1, RBM25, HYDIN, BTG3, RPP25L, DRAM2, NOS1, PCGF6, KLF5, CDPF1, RASGRF2, KIF20A, ADAR, KNDC1, IFI27, SPDYA, SPATA18, SLC45A1, DLGAP2, USP22, SVBP, TMEM240, GPR34, AK5, TXLNG, RBBP9, RNF128, IL13RA1, MPHOSPH6, PSME1, CCDC152, FEZF2, VAMP3, TTC21A, SLC25A39, AP2S1, VCAM1, GJC3, CREB1, APOOL, PYROXD1, NUDT11, PMAIP1, TYSND1, SLC39A8, BMI1, DACT2, RNF11, NTN3, AP1M1, TMEM179, NTN1, ID4, TATDN1, IRF2BP1, EIF4G1, NSRP1, FDXR, MAP3K19, CD302, SYS1, GTPBP8, PLPPR2, HIPK4, BTF3, GIMAP1, CYSRT1, METTL23, NMI, TM9SF3, NUP214, FGF9, RAB9A, PEX26, CIBAR1, SLC16A1, GNG12, ELL3, PFN2, ATG3, HMGN2, EDC4, ELAVL4, IFITM10, SP9, SMC2, SELENOP, SEZ6, EMX2, SST, CAPN10, PRKAA1, RELL1, ANP32B, SLC16A7, ATP11C, CCND3, PRRT4, THOC1, VWA3B, MGAT4C, ICAM5, FGFBP3, P4HTM, TAPBP, IQGAP2, MAN2C1, FIP1L1, ECHDC1, DIPK1B, SLC68A1, RBM3, LYRM7, TMEM178A, SPTSSA, CENPK, THOC2, FAM43B, TMEM14A, RNF24, NPAS1, MYADML2, DAGLA, EIF5B, ICMT, TOM1L1, MOB3A, PC, HNRNPD, CLK4, OCLN, CACYBP, KRCC1, PPP1CB, TMEM38A, INTS13, GJA1, CHIA, SYPL1, PTGES2, FBXL3, SPNS1, RAB8B, LNPEP, CYB561D2, HCN3, MCRIP2, ZIC3, GPR26, SLC12A9, KBTBD7, ATXN7L3, IL18, CFAP46, PHETA1, ACSM4, LRRCC1, AASDHPPT, TMEM59L, LTC4S, WDR18, KLHL3, GLO1, ATRX, TMEM65, JOSD2, NEURL1, DDX5, RAC3, DLEC1, KCNG1, CCNA2, BSN, KATNB1, FBXL15, IRS1, PPP4R3B, ELAVL2, GRIK4, GNAI3, HMCN2, RAB11FIP5, TIPRL, TMEM123, SYT13, FANCA, GPATCH4, MIER2, CALM2, CDHR3, KCNH2, MGAT5B, TCEAL6, TM9SF2, HDAC2, SUMO2, DEDD2, BRD2, EIF5, MRGPRE, KIF26B, FXYD5, RGS10, SYMPK, ATP6V0B, RBM42, NTF3, LUC7L2, FYB1, UBOX5, DGCR2, CAVIN2, EPHB6, TMEM196, HLTF, DCHS2, DDX3X, RAB11A, RAP1B, SLC52A2, SLC5A7, PTMS, PLD3, FAAP100, SYNCRIP, SLC2A8, SMYD3, AP5B1, ELP1, SKA3, EVI2B, TNNT1, GRIN3A, CMPK1, OSTF1, BEX4, PLXNA3, KCNS2, SLC46A3, MCTS1, TMEM160, TACR1, UBE2V2, WDR90, ADAP2, THAP3, CCNT1, LINGO3, GALNT14, ADCY3, KBTBD3, PTPN2, ZRANB2, WASL, DNAH1, SMIM15, TMEM168, RESP18, CHID1, OCEL1, XK, EPSTI1, HBB, PCNP, HTRA2, MGAT5, SNTA1, LSR, CD53, GSPT1, RPS5, GLRA3, GPR27, UTP3, TJP3, FZR1, AGBL4, ZBTB34, PROS1, TAF13, TWF2, SH3GLB1, SYT12, GOLIM4, DYRK1B, LLGL1, DIP2A, MISP, SRCIN1, CDS2, TSC22D2, BET1, KANTR, GAA, TRA2A, TNK2, TMCO1, NAA50, MRPS16, PODXL2, RAD23B, IBA57, NIPAL3, ATP6V0E2, TRIM59, RAB40B, FBXO21, RNF139, GATD1, NSUN4, DNAH17, TCEAL3, RC3H2, HYPK, GALNT16, NGB, ARL8B, INTS5, RMDN2, MADD, GTPBP6, SLC22A17, PAF1, FADS3, TMCO5A, PSPC1, EXOC7, KCNK16, CELSR2, PCDHGA4, MRPL14, SLC22A4, ARX, HAPLN1, ARHGAP12, DPYSL5, KCNJ10, MROH7, RPL12, LRRC10B, ATP2B1, GKAP1, GRM2, PRPF40A, NCKAP5L, C1QTNF4, CD163, DAGLB, LHFPL4, FMR1, SNRPB, BCAS1, DBNDD1, IFT25, SHISA8, KLHL25, TLCD4, ACTG1, CSF2RA, TMEM47, SSX2IP, FZD8, UFSP2, SAMSN1, LMTK3, SAXO4, NUCLEOLIN, CPT1C, FASN, CELSR1, FLNB, DNAH8, NUDT10, GRP, HECTD2, CAMK2N1, PROCA1, MAGEL2, ZC3H3, PTPRS, GTF2H2, TMEM60, PRPF39, DLD, RASAL1, PNPT1, GLRX5, BOLA1, INPP4B, HCRTR2, ZFP36, SMCO4, TRDN, GBP2, ADORA2B, USP1, GUCY1A1, EMC2, HCN2, F12, MTCH1, YWHAQ, ABHD3, ATP13A2, CARNMT1, EPHB3, DYNLT3, PNN, CTH, WLS, TIGD5, POLR1F, KCNF1, PGS1, PFDN4, GABRB2, AARD, LONRF2, ANKRD52, CCNE2, TRIM23, CALY, SLC35A2, CLK1, LYAR, KIRREL3, DNAH3, AP2A1, ZER1, NABP1, NDUFS8, NAT14, GIMAP8, SCAND1, UBE2D3, CEP19, CEP20, SLC2A3, SMIM10L1, CLCN7, ASB6, ZBTB6, MAGOH, PDZD9, RBM48, PIR, NTNG2, GNG10, VPS54, SEMA4F, PEX5, CCNL1, ETFRF1, TIMM23, AIM2, FHIP1B, DPH2, TRAPPC9, BCL11B, CDC50A, SAMD14, AMER3, BPNT2, TCEAL5, IFT74, SH3BGRL, RFX2, SRSF10, IFT70A, KCTD18, RAB43, FOXO6, TSLIG1, COX6C, ALAD, PBDC1, ZNHIT2, GABRG1, VWA5B2, DNAH10, SRP9, ARB2A, CACNA1I, KLHL28, TTC14, BTBD1, ENHO, CHPF2, MOB4, EXOSC9, MAF, KCNJ4, DUSP14, NEURL1B, DMWD, CHST8, OBSCN, KLHL34, TERF1, NUDT19, PDE1B, CALD1, ATP5MC1, TGFBR1, BRIX1, SEC62, MTHFD1L, PYCR2, RAP2B, GPD1L, NXPE1, STMN1, SNRPD2, SRSF11, CERS4, TFPI, HSD17B14, TMEM203, SNX2, RXRA, TECPR1, ZBTB12, ACVR1B, NUF2, PCDH1, B2M, AZIN1, GRIA3, ADRA1D, PGGT1B, SH2D5, CACNB1, TMEM222, VSNL1, RGS1, LRIF1, LLGL2, RPL36, CBFB, EXOSC4, SREBF1, MCRIP1, SNAPC3, ACBD3, SMARCA1, PDIK1L, CERS1, CHRNB2, FDX2, TMX3, ZFYVE1, HCRTR1, IREB2, FYTTD1, ANGPT1, TENT4B, DPM1, GRID1, CEP83, EIF3M, METTL18, GCAT, PARD6A, PRSS23, GPM6A, NPBWR1, EPC2, YTHDC1, TRA2B, BTBD2, RXFP3, ARHGAP5, SNRPD1, CIRSR, FAM181B, SLC27A4, SYNGR2, H3-3B, FAM199X, CEP170B, CHPT1, CUTA, ESRRA, GPR160, CCAR1, CFAP99, EMP2, TMEM143, MUC2, PPP2R5B, RBMX2, CRTC1, ST6GALNAC5, PTPRU, SHANK3, AVPI1, UCHL5, MOBP, HSPB6, KLF16, CPEB1, PBX3, TMEM100, LRP1, GPC1, CUL4B, KDM4B, PYGO2
